Paper: PMC11135431
Source: Rummagene, which extracts columns of genes from supplementary tables. Genes are given as human symbols even where the study used another organism, and not in the table's order.

Column: WJCC-12-2597.nxml-Table_2-Gene
Genes (5): ARID1A CTNNB1 ERBB2 POLD1 TSC2
